Paper: PMC9580757
Gene lists read by software from the paper's tables and supplementary files (Rummagene). Names were converted to human gene symbols, whatever the organism studied; row order is not kept.

Column: frph-03-693715.nxml--Unnamed_0
Genes (12): TBL1XR1, C6, C12orf57, BBS9, C9, PLAC8, C7, C2, C4A, SUPT20H, C3, C5
